Paper: PMC11242789
Gene lists read by software from the paper's tables and supplementary files (Rummagene). Names were converted to human gene symbols, whatever the organism studied; row order is not kept.

Column: ijms-25-07248.nxml-Table_3-Gene_Name
Genes (10): KCNQ1, ATL1, SCN9A, ATP7B, LZTR1, COL7A1, SCN10A, MYT1L, LAMB3, PMP22

Column: ijms-25-07248.nxml-Table_5-Gene_Name
Genes (10): SCN10A, SCN11A, WFS1, TRPV1, SCN9A, TRPM8, TRPA1, NAGLU, ATP7B, COL7A1
